Gene lists read by software from the paper's tables and supplementary files (Rummagene). Names were converted to human gene symbols, whatever the organism studied; row order is not kept.

Genes (14): COL4A1, AKT1, COL5A2, PDGFB, MAPK10, THBS1, CCND2, PGF, FLT1, TNC, RASGRF1, PARVA, FN1, BIRC3
Column: 12885_2016_Article_2468.nxml--Gene_symbol
Caption: A total of 707 genes (**4**)  Differentially expressed genes overlap in KEGG focal adhesion pathwayMAPK10AKT1PDGFBBIRC3PGFCOL4A1FN1THBS1FLT1RASGRF1CCND2COL5A2TNCPARVA

Paper: PMC4938990
